Source: Rummagene, which extracts columns of genes from supplementary tables. Genes are given as human symbols even where the study used another organism, and not in the table's order.

Genes (21): YTHDF3 METTL3 FMR1 YTHDF1 RBM15 HNRNPA2B1 WTAP YTHDC2 ELAVL1 IGF2BP1 HNRNPC YTHDF2 LRPPRC ALKBH5 RBM15B YTHDC1 ZC3H13 METTL14 CBLL1 VIRMA FTO
Column: Data_Sheet_1.docx-0-id
Caption: total of 455 mRNAs were selected based on three databases (miRTarBase, miRDB, and TargetScan) (**Supplementary Table 5**)  Targeted mRNAs base on miRTarBase, miRDB, and TargetScan databases  Click here for additional data file

Genes (454): FLOT2 SNX18 CYB5A IL6ST RIF1 VEGFA NF2 CHSY1 FOXD4 CHORDC1 KLHL24 GRHL1 ZC3H12C CADM2 BTG1 CS C19orf12 PRDM16 SH3D19 ITPR1 TFAP2C SINHCAF CFL2 MYB MZT1 TFAP4 ALK TRPS1 PFKP STX7 CASP2 PLEKHA8 HCAR2 PPARGC1B AMOTL1 ECT2 YWHAE DAP KLHL40 NFIC PAX6 ARK2C FBXW7 YOD1 PAPPA DIO1 PDIK1L DYRK1A RHOBTB1 F3 MAP1B QSOX1 MUC4 MITF ELK4 SFT2D3 PALS1 CTDSPL SH3BGRL ING4 MIXL1 NOD2 ARID1A MSN PRKAA2 LUC7L2 PSMD10 SRSF2 CNNM3 SEMA4D RAB11FIP1 KLF13 GK5 PRKCE SP1 NAP1L4 ZNF347 RAB10 SYNJ2BP CYRIB CITED2 MKNK2 MAPK1 ADIPOR2 ELAVL2 PTBP3 POU2AF1 ECHDC1 ELK1 TNKS2 SAR1B NPTX1 AMER1 ADSS2 PPP1R9B MYO10 RPAP2 CAPN5 BRWD1 HOXA9 SNX16 SLC7A11 ADAM9 CYLD GNG5 POU3F2 OSTM1 RIC8B CREBRF RALGDS LRP6 SLC39A9 FOXC1 ALPK2 POLR3G TMTC3 KPNA2 PPM1D TCF7L2 CMTM4 CELF1 XPNPEP3 NUAK1 CLIP4 PABPC4 CLOCK TXNIP SSRP1 CHRDL1 ZNF365 KCTD15 TMEM41A SNX7 MDGA1 SESN2 AIFM3 PROK2 VAMP4 HABP4 BDNF SPOP SCAMP4 USP45 CDK19 EVI5 MED1 TBC1D2 HOXC8 PTBP2 PLXDC1 HSP90B1 ARFGAP2 DACH1 PTPRT LRRC58 IL11 DDIT3 RHOB ZNF385A SLC39A1 CREB5 SH3GLB1 DENND6A TCF7 RCN2 ISCU ITGB1 PRKD3 IRF2 LIMS1 CPT1A PI4K2B MPDU1 AP1S2 DPP8 CCNG1 TMTC2 PPP2CB TPPP GABARAP TMED10 FYCO1 RARG ZBTB34 LEFTY2 ACVR1B KLHL21 CHL1 KRAS M6PR LUZP1 SLC43A1 GALNT7 ZNRF1 JAZF1 SERF1A CRKL CTNNBIP1 FGFR1 PRLR KLHL23 SCARB1 ULK1 DDAH1 ZBTB10 PAK2 FAM199X RABGAP1 SGPL1 ZNF532 SYDE2 SNRNP27 WEE1 CCDC121 VAV2 VIM ZWINT XBP1 IDH2 KDM5A KCMF1 ARID4B TMEM100 NUMB NFIB FOXN2 FAABTP TCEAL7 ALDH5A1 HMBOX1 GPD1L HIP1 ANAPC10 NR4A2 ASH1L SIN3A FAM217B DICER1 HNRNPA2B1 EREG ARHGAP21 DUSP2 TP53INP1 GNB5 ZNF805 PDIA6 FZD3 TBXA2R ANKFY1 AIFM2 ZMAT3 PRR14L FHDC1 LEFTY1 TMEM170B EPB41L3 PIM1 TMED7 FOXJ2 CCSAP ZDHHC2 FGFRL1 ARHGEF3 MORF4L1 ABRAXAS2 FOXD4L4 KIF5C SH3PXD2A PHF13 ZEB1 PRDM2 KLRD1 KIF5B SIN3B TGFBR2 RAB22A IRF1 PLEKHM3 IKZF2 GPC5 PTBP1 MEF2C TSKU PRDM1 NUFIP2 LMLN LTF INO80D RECK SBNO1 STK40 TAOK1 MINK1 TMEM248 BACC1 ABCD1 CBL WDR44 PTGIS WNK1 HIF1AN EZH2 SLC25A25 NOL9 IRAK4 FBXL7 LATS2 PARP16 SUZ12 ARF1 NR2C2 ULBP2 CDC42SE1 AHI1 FOXD4L5 SLC22A6 PDCD6 PPP3R1 SIK1 ARMH3 TIMM17A SERINC3 PTPDC1 ELOVL6 PBK LIMA1 EGR2 TBPL1 NEK9 STK17B CCNB1 NFIA GAN IGF1R APPL1 ZNF641 HOXC13 ATAD2 EEIG2 CDC27 MEAK7 PLA2G12A ARL2 TRIB3 FOXD4L1 ALCAM PRRC1 SERF1B ARL2BP TRAF1 GXYLT1 SMARCD1 EDEM1 RRAS2 PARP1 CUL3 PPP2R2A CAPRIN1 FOXF2 MED17 MBD2 SUCO KREMEN1 FRS2 THBS1 PHF19 SP3 ARFGEF1 REV1 SOCS5 MBNL1 ANGPTL2 SERTM1 GLUL ERC1 PDCD4 ZFYVE26 L2HGDH MBD6 TNFAIP1 PKP4 SELE DDX50 AMOTL2 WWC3 PNPLA6 NR3C1 IGF2R CCNT1 LRRC1 FOXO3 SLC1A1 DOCK9 CFTR ZBTB22 FGF9 GTF2E1 ARAP2 TNFRSF21 AKAP12 KIF2A CD151 ITGAV TCF12 MBD4 RAD23B PSD3 LMO2 ZFHX3 REST SLC22A23 TWF1 FLOT1 JAG2 SLAIN2 ZCCHC24 SIRT1 GOSR1 EIF4EBP2 PRKAR1A MICA GALNT3 RASA1 UNK SAMD5 PTEN MTMR9 SNAI2 NCOA3 RHOC FOXO1 AHNAK2 ADCY6 MTSS1 RB1 DAZAP2 TRIM29 ZNF460 FEM1C KLF3 MAP3K3 HDGF LZTS1 ABCB9 BCL2 CTNNB1 TMPO EZR QKI TOX NHLRC3 HILPDA SLC16A1 LSM14A
Column: Data_Sheet_1.docx-4-Gene

Paper: PMC7966528
